Gene lists read by software from the paper's tables and supplementary files (Rummagene). Names were converted to human gene symbols, whatever the organism studied; row order is not kept.

Genes (6): LAMP5 SDS ETV5 NEURL3 CR2 CCDC50
Column: DataSheet_1.docx-0-Unnamed_0

Paper: PMC10956130
